Gene lists read by software from the paper's tables and supplementary files (Rummagene). Names were converted to human gene symbols, whatever the organism studied; row order is not kept.

Genes (2310): AARS2, AATF, ABCA6, ABCA8, ABCC1, ABCC3, ABCG1, ABCG2, ABCG4, ABCG5, ABHD15, ABHD18, ABI3BP, ABL1, ABO, ACAD9, ACAP1, ACAT1, ACBD3, ACCS, ACCSL, ACO1, ACOXL, ACP1, ACP3, ACSF3, ACSL4, ACSM1, ACSM3, ACTG2, ACTN1, ACTRT1, ACTRT3, ADA2, ADAM17, ADAM18, ADAM21, ADAM28, ADAM8, ADAM9, ADAMTS12, ADAMTS3, ADAMTS8, ADAMTSL4, ADAP1, ADAT1, ADCY5, ADCY9, ADCYAP1, ADGRB2, ADGRL2, ADHFE1, ADI1, ADISSP, ADO, ADORA2B, AFAP1, AFF1, AFF4, AFG2B, AFP, AGBL1, AGER, AGMO, AGO3, AGO4, AGPAT4, AGPAT5, AGPS, AKAP10, AKAP9, AKR1B15, AKR1C2, AKR1C3, AKR1C8, ALDH1A2, ALDH1B1, ALDH7A1, ALG13, ALLC, ALOX15, ALOX5, ALS2, AMIGO2, AMOTL2, AMPD3, ANGEL2, ANGPTL1, ANK2, ANKHD1-EIF4EBP3, ANKIB1, ANKRD13B, ANKRD29, ANKRD36, ANKRD36B, ANKRD36C, ANKRD46, ANKS4B, ANLN, ANO6, ANP32A, ANXA2, ANXA4, ANXA7, AP1M2, AP2A2, AP4S1, APAF1, APBB3, APMAP, APOBEC4, APOL4, APOOL, APPL2, ARCN1, ARF1, ARF4, ARFGEF1, ARGLU1, ARHGAP15, ARHGAP21, ARHGAP24, ARHGAP31, ARHGAP45, ARHGAP5, ARHGAP8, ARHGEF15, ARHGEF2, ARHGEF28, ARHGEF4, ARID3A, ARID5B, ARIH2, ARL5B, ARMC1, ARMCX1, ARMCX4, ARPC2, ARPP19, ARRDC3, ARSA, ARSD, ARX, ASAP1, ASB13, ASB7, ASCC3, ASCL1, ASCL2, ASH1L, ASIC1, ASPG, ASXL1, ATAD3A, ATAD3C, ATF7, ATG7, ATM, ATOSA, ATP10B, ATP1B3, ATP5IF1, ATP6V1C1, ATP6V1D, ATP8B2, ATP9B, ATRAID, ATRX, ATXN1, AVEN, AVIL, AXL, AZIN2, B2M, B3GALT2, B3GALT5, B3GALT6, B3GNT4, B3GNT6, B3GNT7, BABAM2, BAG3, BAIAP2L1, BANP, BASP1, BAZ2B, BCAS1, BCAS2, BCAT1, BCL2, BCL2L11, BCLAF1, BCORL1, BEX1, BEX3, BEX5, BHLHE22, BICD1, BIK, BMAL1, BMP4, BMP8A, BMPR2, BMX, BNC1, BORCS5, BORCS6, BPIFB4, BPNT2, BRAP, BRCA2, BRCC3, BRD10, BRDT, BRI3, BRIX1, BSN, BTBD7, BTG1, BTN3A3, BUB3, C11orf65, C11orf96, C15orf61, C17orf100, C19orf12, C1GALT1C1L, C1RL, C1orf115, C1orf141, C1orf174, C1orf216, C1orf54, C5, C5orf47, C6orf120, C6orf132, C6orf52, C6orf62, C8orf58, C9orf40, CA10, CA2, CA3, CABLES1, CACHD1, CACYBP, CADM1, CALD1, CALML6, CALN1, CAMK2D, CAMSAP3, CAND2, CAP2, CAPN2, CAPN8, CARF, CASK, CASP8, CAST, CAT, CAVIN2, CBFA2T2, CBLB, CBLN3, CBX5, CCDC102A, CCDC117, CCDC124, CCDC125, CCDC149, CCDC152, CCDC157, CCDC163, CCDC172, CCDC186, CCDC59, CCDC69, CCDC74B, CCDC8, CCDC80, CCDC83, CCDC88C, CCN2, CCNB2, CCND2, CCNE1, CCNH, CCNI, CCNI2, CCNL1, CCNL2, CCNT1, CCR9, CD164, CD200, CD274, CD36, CD63, CD82, CDC14A, CDC26, CDCA2, CDCA7, CDCA7L, CDH11, CDH13, CDH17, CDH18, CDH2, CDH4, CDK11B, CDK13, CDK19, CDK5RAP2, CDKN1B, CDX2, CELF5, CENPH, CENPQ, CENPU, CEP192, CEP290, CEP295, CEP63, CEP68, CEP95, CERS1, CES2, CFAP144, CFAP20, CFAP69, CFAP77, CFD, CFHR1, CFI, CFLAR, CHCHD6, CHD2, CHD3, CHD6, CHGB, CHKB, CHL1, CHODL, CHORDC1, CHRD, CHRNA3, CHRNA5, CHRNB4, CHRND, CHST3, CHST8, CHUK, CIRSR, CIZ1, CKB, CKMT1B, CLCN3, CLDN10, CLDN11, CLDN17, CLEC12B, CLEC16A, CLEC4M, CLHC1, CLIC6, CLIP1, CLK1, CLMB, CLN5, CLSPN, CMC2, CMTM3, CMTR1, CNKSR1, CNOT11, CNPY4, CNRIP1, CNTN6, COA3, COCH, COL14A1, COL23A1, COL2A1, COL4A1, COL4A2, COL4A4, COL5A1, COL5A2, COL6A1, COL6A6, COLEC10, COMMD9, COPB1, COPE, COPS7B, CORO2A, COTL1, COX17, COX5A, COX7A2L, CPEB1, CPED1, CPLANE1, CPNE4, CPNE5, CPXM1, CPXM2, CRABP1, CRADD, CRBN, CREB3L2, CREB5, CREBL2, CREBZF, CRKL, CRLS1, CRTC3, CRYZ, CSAD, CSDE1, CSE1L, CSF1R, CSMD1, CSNK2B, CSRNP1, CSRNP3, CSTF1, CSTPP1, CTCF, CTNNA1, CTNNA2, CTNND1, CTPS2, CTRB2, CTSH, CTSK, CTTN, CTTNBP2, CUL4A, CUL7, CXCL8, CYB561D1, CYB5A, CYB5R2, CYBC1, CYGB, CYLD, CYP1B1, CYP3A5, CYRIA, CYSRT1, D2HGDH, DAAM2, DAB2, DALRD3, DAPL1, DAZL, DBH, DBI, DBN1, DBT, DCAF10, DCAF12L1, DCAF13, DCAF4L1, DCAF8L2, DCC, DCDC2, DCHS1, DCLK1, DCTN2, DCUN1D2, DDB2, DDIT3, DDX17, DDX4, DDX43, DDX5, DDX60, DECR2, DEDD, DEGS2, DENND1A, DENND2A, DENND2B, DENND2D, DENND4C, DENND5B, DESI2, DGKH, DHTKD1, DHX32, DIAPH2, DIP2A, DIS3, DLGAP1, DLGAP5, DMAC2L, DMD, DNAAF11, DNAAF9, DNAH17, DNAH7, DNAI2, DNAJA2, DNAJB14, DNAJB4, DNAJC15, DNASE1L1, DOC2A, DOCK11, DOCK9, DPF3, DPH7, DPP4, DPP6, DPPA3, DPYSL3, DQX1, DRG1, DROSHA, DSE, DSP, DSTYK, DTL, DTNA, DUOXA2, DUSP12, DUSP14, DUSP22, DUSP23, DUSP6, DUSP7, DYNC1LI1, DYNC2I2, DYNLL1, DYNLT1, DYNLT2, E2F3, EAPP, EBF2, EBF3, ECE1, ECHDC2, ECPAS, ECSIT, EDARADD, EDN1, EFHC2, EFNA3, EFNA5, EGF, EGFL6, EGR2, EGR3, EHHADH, EIF1B, EIF3H, EIF3J, EIF4A1, EIF4E1B, EIF5, EIF5A, EIF5A2, ELAPOR1, ELAVL2, ELK1, ELMO1, ELOF1, ELOVL2, EMC1, EMC2, EMILIN2, EML5, EML6, EMP1, EMP3, EMX2, ENDOV, ENPP4, ENTPD7, ENTREP3, EOGT, EPB41L3, EPCAM, EPM2AIP1, EPN1, EPN3, EPRS1, EPS8L3, ERCC2, ERG28, ERGIC2, ERI1, ERLIN1, ERLN, ERO1B, ERV3-1, ESCO2, ESX1, ESYT1, ETFA, ETFBKMT, ETS1, ETV2, EXOSC9, EXPH5, EXTL2, EYA2, EZHIP, EZR, F2, F2R, F8, FADS2, FAHD1, FAM111A, FAM114A1, FAM149A, FAM161B, FAM174C, FAM178B, FAM184A, FAM194C, FAM20A, FAM222B, FAM229A, FAM234B, FAM32A, FAM78A, FANCD2, FANCI, FASN, FBN2, FBXL16, FBXL2, FBXL20, FBXL7, FBXO2, FBXO30, FBXO46, FBXO48, FBXO9, FBXW4, FBXW5, FCN3, FDFT1, FDPS, FEM1B, FER, FEZF2, FGD4, FGF10, FGF13, FGF7, FGFR1, FHDC1, FHIP1B, FHIT, FIGLA, FIP1L1, FKBP14, FKBP1A, FKBP3, FKBP5, FKBP6, FKBP7, FLOT1, FLRT3, FLVCR1, FMNL2, FMO1, FMO4, FNDC3A, FNDC3B, FNTB, FOSL2, FOXI1, FOXL2NB, FOXR1, FRMD3, FRMD8, FSHR, FST, FSTL1, FSTL4, FTCD, FUBP3, FUS, FUT9, FYCO1, FZR1, G3BP1, G3BP2, G6PC2, GAB2, GABARAPL2, GABBR2, GABRA2, GABRG1, GAD1, GAD2, GADD45B, GAGE12J, GAL3ST3, GALNT1, GALNT10, GALNT13, GAR1, GARIN5B, GAS2L1, GASK1B, GATA4, GATA6, GATAD1, GATC, GATM, GBE1, GBF1, GBP1, GBP3, GCNT2, GCOM1, GDF11, GDI1, GDI2, GET3, GFRA3, GGCX, GGH, GHITM, GIMAP4, GINS2, GIPC1, GIPC2, GIT1, GJA1, GKN2, GLB1L3, GLCCI1, GLG1, GLI3, GLIPR1L1, GLRA2, GLRX, GLS, GLT8D1, GLYATL1, GMDS, GNG11, GNG2, GNG4, GNPDA2, GNRH2, GNRHR, GOLM2, GPANK1, GPC3, GPM6B, GPR155, GPR158, GPR18, GPR62, GPR63, GPR78, GPX1, GPX8, GRB14, GREB1, GREM1, GRIK1, GRIK3, GRN, GRPEL1, GRTP1, GSC, GSDMA, GSDMB, GSTA1, GSTA2, GSTA3, GSTA4, GSTM2, GSTM3, GTF2IRD1, GTSF1, GVQW3, GXYLT1, GYG1, H1-5, H2AC20, H2AC8, H2AJ, H2AZ1, H2AZ2, H2BC12, H2BC21, H2BC4, H2BC7, H2BC8, H3-7, H3C6, H4C3, H4C5, H4C8, H4C9, HABP2, HACD3, HAND2, HAO2, HAP1, HAPLN1, HARS2, HAUS7, HBEGF, HBS1L, HCFC1R1, HCK, HDAC10, HDAC11, HDAC3, HDAC7, HDAC8, HDAC9, HDC, HEATR4, HEMK1, HENMT1, HERC2, HERC5, HEXB, HEXIM1, HGSNAT, HHLA2, HIPK4, HIRA, HLF, HLTF, HMGA1, HMGA2, HMGCL, HMGCS1, HMGN1, HMGN3, HMGN4, HMGN5, HNMT, HNRNPA0, HNRNPA1, HNRNPA2B1, HNRNPR, HNRNPU, HOXA10, HOXA13, HOXA4, HOXB6, HOXB7, HOXC8, HOXD10, HOXD9, HP1BP3, HPR, HS2ST1, HS6ST1, HSD17B1, HSD3B7, HSDL2, HSF2BP, HSP90AA1, HSPA1A, HSPA1B, HSPA4, HSPA4L, HSPA6, HSPB1, HSPG2, HTR3C, HTRA1, HTT, HVCN1, HYPK, IAH1, ICE2, ID3, ID4, IDI1, IFI44, IFNA5, IFNLR1, IFRD1, IFT20, IFT80, IGDCC3, IGDCC4, IGF2BP3, IGF2R, IGFBP7, IGFBPL1, IGIP, IGSF10, IK, IKBIP, IL11RA, IL6R, ILK, IMMP1L, IMPA1, INHBB, INMT, INO80, INPP5A, INPP5F, INSYN2B, INTS11, INTS4, IPO13, IPO9, IQCB1, IQCJ-SCHIP1, IRF2, IRF2BP2, IRGQ, IRS4, IRX3, IRX5, ITFG2, ITGA2, ITGA4, ITGA6, ITGB1, ITGB2, ITGB4, ITGBL1, ITIH1, ITM2C, ITPA, ITPKB, IVD, IZUMO2, JAG1, JAKMIP2, JARID2, JAZF1, JOSD1, JPH2, JPH3, JPT1, JUN, KALRN, KANSL1L, KAT2B, KAT6A, KAT6B, KAT7, KATNB1, KATNBL1, KAZALD1, KBTBD12, KCMF1, KCNJ13, KCNJ16, KCNJ2, KCNJ6, KCNK9, KCNMB3, KCNQ2, KCNV2, KCTD1, KCTD6, KCTD8, KDM1B, KDM5A, KDM6A, KEL, KHDRBS1, KHDRBS3, KHK, KHNYN, KIAA0319L, KIAA0753, KIAA0930, KIAA1191, KIAA1217, KIDINS220, KIF11, KIF21A, KIF2C, KIFAP3, KIT, KITLG, KIZ, KLB, KLF13, KLF2, KLF3, KLF5, KLHDC10, KLHDC8A, KLHL29, KLHL3, KLHL33, KLHL34, KLHL4, KLHL42, KLHL9, KLK1, KLRB1, KLRK1, KMT2A, KMT5B, KPNA6, KPNA7, KRT34, KRT36, KRTAP12-1, KXD1, KYAT3, L3MBTL3, L3MBTL4, LACTB2, LAMA1, LAMA4, LAMA5, LAMC1, LAMTOR5, LANCL3, LARP4B, LBH, LCA5, LCORL, LDAF1, LDB2, LDHAL6A, LDLR, LEMD1, LEPROT, LFNG, LGR4, LHFPL6, LHX8, LIMCH1, LIMD1, LIN7A, LMAN2, LMBR1, LMF2, LMNB2, LMO7, LMOD3, LNX2, LONP2, LOXL2, LPA, LPIN2, LPP, LRATD1, LRATD2, LRBA, LRCH2, LRFN1, LRP12, LRP1B, LRP8, LRRC10B, LRRC19, LRRC25, LRRC31, LRRC32, LRRC8B, LRRC8C, LRRK1, LRRK2, LRRN3, LRRTM2, LRTM1, LRWD1, LTBR, LUC7L, LUC7L3, LYG1, LYPD4, LYPLA1, LZTS1, MAF, MAGEB2, MAGEC1, MAGED1, MAGED2, MAGOHB, MAJIN, MAL2, MALSU1, MAML1, MAML3, MAP2K3, MAP3K13, MAP3K5, MAP4K1, MAP4K4, MAP7D2, MAP7D3, MAPK3, MAPK6, MAPK9, MAPRE2, MARCHF9, MARCKSL1, MASP2, MAT2A, MAT2B, MAVS, MBLAC2, MBTPS1, MCEE, MCOLN3, MCRIP1, MDFIC, MDM2, MED12L, MED13L, MED16, MED17, MED19, MED24, MED28, MED31, MED9, MEDAG, MEF2A, MEFV, MEGF8, MEIOB, MEIOC, METTL15, MEX3A, MFSD8, MGARP, MGAT1, MGAT4A, MGAT5B, MGRN1, MGST3, MIA2, MICAL1, MICAL2, MICALL2, MICU3, MIDN, MIIP, MIMS2, MINDY1, MIS18BP1, MISFA, MKRN1, MLLT11, MLXIP, MMGT1, MMP11, MMP15, MNDA, MNS1, MOB1B, MOBP, MON1A, MORC1, MORC4, MPC1L, MPHOSPH10, MPHOSPH8, MPI, MPPED2, MRLN, MRPL1, MRPL20, MRPL39, MRPL42, MRPL54, MRPS2, MRPS27, MRPS31, MRPS6, MSANTD2, MSH6, MSI2, MSL3, MSX1, MT-ND5, MT-ND6, MTAP, MTARC2, MTBP, MTCH1, MTCL2, MTFR2, MTHFD2L, MTHFR, MTIF3, MTMR11, MTRF1, MTTP, MTUS1, MUC1, MVP, MXRA5, MXRA7, MYB, MYBBP1A, MYBPC2, MYC, MYCBPAP, MYD88, MYEF2, MYL12B, MYL6, MYL7, MYL9, MYLIP, MYLK3, MYMX, MYO16, MYO1B, MYO7B, MYSM1, N4BP2L2, NAA50, NAA80, NAALAD2, NAALADL2, NACC2, NALF2, NAP1L4, NAPEPLD, NAPG, NASP, NAT9, NBDY, NBEAL1, NBPF10, NBPF14, NBPF15, NCAPD2, NCAPH, NCCRP1, NCK2, NDE1, NDFIP1, NDST3, NDUFS5, NDUFS7, NECAB2, NECAP2, NEDD4L, NEDD9, NEFL, NEIL1, NEK1, NELL2, NES, NEU1, NEU3, NFATC1, NFATC4, NFE2L2, NFIA, NFIL3, NFXL1, NFYA, NGFR, NHSL3, NIPA2, NKAIN2, NKAPD1, NKD2, NKIRAS1, NKPD1, NKTR, NKX2-3, NLGN4X, NLRC5, NLRP5, NME6, NME8, NMNAT2, NMRK2, NOBOX, NOC4L, NOCT, NOL10, NOL4, NOL4L, NOL9, NOTCH2, NPAP1, NPAS1, NPAS3, NPAT, NPEPPS, NPFFR2, NPHP3, NPM2, NPNT, NR0B1, NR1D1, NR4A3, NRBF2, NRBP1, NRDE2, NREP, NRIP1, NRIP3, NRM, NRXN3, NSDHL, NSFL1C, NSMCE2, NT5C1A, NT5E, NTAQ1, NTM, NTN1, NTRK2, NTRK3, NUFIP1, NUFIP2, NUP210L, NUP88, NUP93, NUTF2, NVL, NXF1, NXPH2, NXPH4, NXT2, NYNRIN, ODF2, ODR4, OFD1, OGA, OLFM2, OOSP2, OPCML, OPN3, OPRK1, OR10G4, OR10G7, OR11L1, OR1D2, OR1K1, OR2A5, OR2T2, OR2T27, OR4E1, OR51B2, OR51B5, OR56B4, OR7E24, OR8A1, OR9Q2, OSBPL10, OSBPL9, OSGEP, OSGIN2, OSTF1, OTUB1, OTULINL, OVCH1, OVGP1, OXLD1, P2RX4, P3H2, P3H4, P4HA1, PABIR3, PADI6, PAIP2, PAK1IP1, PAK3, PAN3, PANK3, PAPSS2, PAQR4, PAQR7, PAQR8, PARP8, PARP9, PARVA, PATZ1, PBRM1, PCBD2, PCCB, PCDHA10, PCDHB14, PCDHB15, PCDHGA1, PCDHGA10, PCDHGB5, PCMT1, PCP4, PDCD5, PDE12, PDE2A, PDE8A, PDE9A, PDGFC, PDHA1, PDLIM2, PDLIM3, PDP2, PDXDC1, PDZD2, PDZRN3, PEBP4, PELP1, PENK, PEX3, PFDN2, PFDN5, PFKP, PFN1, PFN2, PFN3, PGAP6, PGC, PGRMC1, PHACTR2, PHAF1, PHF10, PHF11, PHF20L1, PHF6, PHGDH, PHYKPL, PIAS1, PIBF1, PIF1, PIMREG, PIN1, PIP4K2B, PITHD1, PITRM1, PIWIL2, PKD1L3, PKD2, PKIA, PLA2G12A, PLA2G1B, PLAAT3, PLAGL1, PLCG1, PLCG2, PLCL2, PLD4, PLD5, PLEKHA2, PLEKHA5, PLEKHA6, PLEKHB1, PLEKHG2, PLEKHH1, PLEKHH2, PLIN5, PLPP5, PLS3, PLSCR1, PLSCR2, PLXDC2, PLXNA2, PMAIP1, PNMA1, PNMA5, PNP, PNPLA2, PNRC1, PNRC2, POC5, POFUT4, POGK, POLG2, POLH, POLR2A, POLR2E, POLR2J, POLR3C, POLR3G, POPDC1, POU2F2, POU5F2, PPAT, PPM1D, PPM1F, PPM1H, PPP1R12B, PPP1R13L, PPP1R15B, PPP1R7, PPP1R9A, PPP2CB, PPP2R5D, PPP4R4, PQBP1, PRCP, PRDM1, PREPL, PRG4, PRH1, PRICKLE1, PRICKLE2, PRKACB, PRKAG2, PRKAR1B, PRKAR2B, PRKCG, PRKD1, PRKD2, PRKD3, PRKG2, PRL, PRND, PROCA1, PROCR, PROK2, PROSER1, PRP4K, PRPF18, PRPF38B, PRR14L, PRSS35, PRSS54, PRTFDC1, PRUNE2, PSMD10, PSME2, PSMG1, PSMG2, PSMG4, PSTPIP1, PTAR1, PTBP3, PTGER2, PTH2R, PTPN11, PTPN7, PTPRD, PTPRU, PTRH2, PTS, PTTG1IP, PURA, PURB, PURG, PUS10, PUS7L, PWWP2B, PXDN, PYCARD, PYGO1, QRICH1, QSER1, RAB17, RAB1A, RAB1B, RAB27B, RAB29, RAB34, RAB40B, RAB5B, RACK1, RAD18, RAD50, RAD52, RAF1, RAI2, RALB, RALGAPA2, RALGPS2, RAMP1, RAN, RANBP3L, RANBP6, RAP2B, RAPGEF3, RAPGEF4, RASD1, RASGRF2, RASGRP3, RASGRP4, RASL12, RASSF3, RASSF5, RASSF6, RBBP6, RBFA, RBFOX1, RBFOX3, RBM12B, RBM4, RBM46, RBM5, RBMXL3, RBP1, RBPMS2, RCCD1, RCL1, RCN2, REC114, REDIC1, REEP3, REEP6, RELN, REPIN1, RERG, REST, REXO2, RFC3, RFESD, RFLNB, RFTN2, RGL1, RGS12, RGS14, RGS8, RHCE, RHOBTB1, RHOBTB3, RHOH, RHOXF2, RIMKLA, RIMS2, RIN2, RIOX1, RIPOR3, RIT2, RNASE1, RNF114, RNF125, RNF135, RNF145, RNF167, RNF187, RNF19B, RNF2, RNF20, RNF34, RNF38, RNPEP, ROCK2, ROM1, RORA, RP1L1, RPA2, RPAIN, RPL17, RPL27, RPL34, RPL35A, RPL37A, RPL39L, RPL6, RPL7L1, RPP25, RPP40, RPRD1A, RPS15A, RPS17, RPS27, RPS29, RPS3A, RPS6KA6, RPS7, RRAGA, RRAS2, RSL1D1, RSPH3, RSPH4A, RSPH9, RSPO2, RSU1, RTF2, RTKN2, RTL6, RTL8A, RTRAF, RUBCNL, RUFY4, RWDD2B, RYBP, S100A10, S100A16, S100P, SALL3, SALL4, SAMD1, SAMD9, SANBR, SAP130, SAP18, SARAF, SARDH, SAT1, SATB1, SATB2, SBF1, SBNO1, SCAF11, SCAMP2, SCAMP5, SCARB1, SCARB2, SCD, SCFD1, SCG5, SCGN, SCN4A, SCUBE2, SCUBE3, SCYL2, SDF2, SEC11A, SEC14L1, SECTM1, SEL1L, SEL1L3, SELENBP1, SELENON, SEMA3C, SEMA4A, SEMA6A, SEMA6D, SEPTIN2, SERBP1, SERINC2, SERINC5, SERPINA10, SERPINE1, SERPINE2, SERPINF1, SERPINH1, SETBP1, SETD5, SETD7, SETDB2, SEZ6L2, SF3B4, SFPQ, SFRP1, SFRP4, SFT2D2, SFTA2, SFXN5, SGF29, SGIP1, SGK1, SGO1, SH2D3C, SH3BGRL, SH3BP2, SH3BP4, SH3GL2, SH3PXD2A, SHC4, SHD, SHISA8, SHISAL2A, SHROOM3, SHTN1, SIGLEC16, SIPA1L2, SIRAL1, SIRT5, SIX1, SIX4, SIX5, SKA1, SKA3, SKAP2, SKI, SKIC3, SKIC8, SKIDA1, SKOR1, SLA, SLC13A1, SLC14A2, SLC15A1, SLC16A1, SLC16A13, SLC16A9, SLC17A1, SLC22A24, SLC22A4, SLC23A2, SLC24A1, SLC24A5, SLC25A22, SLC25A26, SLC25A5, SLC26A2, SLC26A5, SLC27A6, SLC29A4, SLC2A11, SLC2A14, SLC2A3, SLC2A4, SLC2A4RG, SLC35A3, SLC35D1, SLC38A1, SLC38A10, SLC38A2, SLC38A8, SLC39A4, SLC39A6, SLC39A8, SLC4A1AP, SLC4A8, SLC51B, SLC60A2, SLC6A4, SLC6A5, SLC75A1, SLC9A1, SLCO4C1, SLF1, SLIT3, SLK, SLMAP, SMAD3, SMAD5, SMAD9, SMAP1, SMARCA1, SMARCC2, SMARCD3, SMARCE1, SMC2, SMC3, SMC4, SMCHD1, SMDT1, SMIM30, SMKR1, SMO, SMS, SNAP91, SNCA, SNED1, SNRNP48, SNX10, SNX19, SNX22, SNX29, SNX9, SOCS6, SOHLH2, SON, SORL1, SOWAHC, SOX12, SOX4, SOX6, SPAG1, SPAG17, SPARC, SPATA7, SPC25, SPDL1, SPECC1, SPG7, SPHKAP, SPIRE2, SPMIP2, SPN, SPO11, SPOCK3, SPON1, SPP1, SPRR2B, SPRR2E, SPRR2F, SPRTN, SPTBN5, SPTY2D1, SQSTM1, SRF, SRPRB, SRPX2, SRRM1, SRSF10, SRSF11, SRSF12, SRSF2, SRSF3, SRSF4, SRSF5, SRSF7, SS18L1, SSB, SSBP4, SSC4D, ST3GAL3, ST6GALNAC1, STAMBPL1, STARD9, STAT1, STAT6, STAU1, STEAP3, STIM2, STK31, STK36, STK39, STKLD1, STMN1, STMND1, STOM, STX8, STXBP5L, STYK1, STYX, SUGCT, SUGT1, SULF1, SURF2, SVEP1, SYCN, SYCP2, SYCP2L, SYCP3, SYN3, SYNDIG1, SYNGR3, SYNPO2, SYPL1, SYSRN, SYT2, SYTL3, TACC1, TACC3, TADA1, TAF1D, TAF5L, TAF7, TAF9, TAF9B, TAFA1, TAGAP, TAL1, TANC2, TAS2R10, TAS2R14, TAS2R4, TBC1D19, TBC1D25, TBPL2, TCEA3, TCEAL7, TCEAL9, TCF20, TCF4, TCTN1, TDG, TDRD1, TDRD9, TDRKH, TECTA, TEDC2, TENM4, TENT5B, TESC, TET1, TEX15, TEX46, TFAP2C, TGFBI, TGFBR3, TGIF1, TGIF2, THAP8, THBS1, THBS3, THEM4, THEMIS2, THSD4, THYN1, TIA1, TIMM17B, TIMM23, TIMM8B, TIMM9, TIMP2, TJP3, TKT, TKTL1, TLE1, TLE3, TLK1, TLR10, TLR3, TLX1, TM7SF2, TM7SF3, TMCO6, TMED2, TMEFF2, TMEM147, TMEM14B, TMEM150C, TMEM176A, TMEM176B, TMEM184A, TMEM200B, TMEM225, TMEM233, TMEM243, TMEM271, TMEM38A, TMEM43, TMEM45A, TMEM65, TMEM79, TMEM98, TMOD4, TMSB10, TMSB4X, TMTC1, TNFAIP2, TNFRSF10D, TNFRSF19, TNFRSF1A, TNFRSF1B, TNIK, TNNT2, TOB1, TOMM34, TOP3A, TOPORS, TOR1AIP1, TOR1B, TOX4, TP53BP2, TP53TG5, TP63, TPCN1, TPCN2, TPM3, TPM4, TPO, TPPP, TPRA1, TRABD2A, TRANK1, TRAPPC5, TRDMT1, TRERF1, TRIB2, TRIM13, TRIM16, TRIM25, TRIM27, TRIM4, TRIM56, TRIM75, TRIOBP, TRIQK, TRMT1L, TRPC1, TRPV2, TSC22D3, TSEN15, TSG101, TSGA10, TSLIG2, TSPAN3, TSPAN31, TSPAN6, TSPAN9, TTC1, TTC14, TTC3, TTC8, TTK, TTLL5, TTYH1, TTYH2, TUBA1A, TUBA1C, TUBB, TUG1, TUT4, TUT7, TVP23A, TWIST1, TXN, TXN2, TXNDC15, TXNDC16, TYRO3, TYW2, TZMP1, UACA, UBAP2L, UBE2E2, UBE2G2, UBE2J1, UBE2L6, UBE2O, UBE2Q1, UBE2Q2, UBE3A, UBL4B, UBR1, UBXN11, UCHL1, UCKL1, UCP2, UEVLD, UGDH, ULBP1, ULBP3, ULK4, UNC13C, UPB1, UPF1, UPF3B, UPP1, UQCRB, UQCRC1, UQCRHL, UROD, USP13, USP18, USP20, USP22, USP38, USP40, UTP4, UTS2B, VANGL1, VASH1, VAV3, VEZF1, VEZT, VHL, VIM, VKORC1, VLDLR, VPS35, VPS35L, VPS36, VRK1, VRTN, VTA1, VWA5A, VWA7, WASF3, WBP2NL, WDFY1, WDFY2, WDR35, WDR41, WDR43, WDR45, WDR45B, WDR7, WDR76, WDR77, WDR83OS, WDR86, WDSUB1, WEE1, WHRN, WNK3, WNT10B, WNT2B, WNT6, WNT7B, WNT9B, WSB1, WWOX, WWTR1, XAB2, XRCC5, YAF2, YAP1, YIPF5, YPEL2, YPEL5, YY1, ZAN, ZBED11, ZBED4, ZBED5, ZBTB1, ZBTB10, ZBTB41, ZBTB5, ZBTB7C, ZBTB9, ZC2HC1A, ZC3H12A, ZC3H3, ZC3HAV1, ZCCHC12, ZCCHC7, ZDHHC16, ZDHHC20, ZFAND2A, ZFAND4, ZFC3H1, ZFHX2, ZFP36L1, ZIC2, ZKSCAN1, ZKSCAN7, ZMAT1, ZMAT4, ZMIZ1, ZMYM3, ZNF117, ZNF12, ZNF121, ZNF135, ZNF143, ZNF154, ZNF157, ZNF160, ZNF169, ZNF175, ZNF197, ZNF215, ZNF229, ZNF230, ZNF234, ZNF254, ZNF260, ZNF267, ZNF268, ZNF280C, ZNF292, ZNF32, ZNF322, ZNF326, ZNF334, ZNF345, ZNF385B, ZNF397, ZNF404, ZNF414, ZNF415, ZNF429, ZNF431, ZNF436, ZNF454, ZNF469, ZNF491, ZNF493, ZNF512, ZNF517, ZNF528, ZNF544, ZNF548, ZNF561, ZNF563, ZNF57, ZNF585B, ZNF606, ZNF619, ZNF621, ZNF626, ZNF627, ZNF644, ZNF655, ZNF66, ZNF660, ZNF671, ZNF674, ZNF680, ZNF69, ZNF700, ZNF704, ZNF708, ZNF711, ZNF776, ZNF780B, ZNF787, ZNF789, ZNF791, ZNF804A, ZNF805, ZNF83, ZNF839, ZNF84, ZNF843, ZNF875, ZNF91, ZNF93, ZNRD2, ZNRF3, ZPBP, ZRSR2, ZSCAN10, ZSCAN32, ZSWIM5, ZUP1, ZYX, ZZZ3
Column: 41467_2024_51185_MOESM6_ESM.xlsx-SU_4C-adult_primordial_vs_secondary_set_3

Genes (723): AASS, ABCA8, ABO, ABTB3, ACADSB, ACOX2, ACP6, ACSM3, ACVRL1, ADA2, ADAMTS12, ADHFE1, ADO, ADRA2A, AFF1, AGBL1, AGER, AGO3, AHCYL2, AHI1, AK3, AKR1A1, ALDH2, ALG13, ALG14, ALOX5, AMH, AMHR2, AMY2B, AMZ1, ANKRD29, ANKRD36, ANKRD45, ANKRD55, ANXA4, AP4E1, APBB1, APBB3, APOBEC3F, APOBEC3G, ARGLU1, ARHGAP15, ARHGAP42, ARHGEF40, ARHGEF6, ARID1B, ARMC12, ARMCX4, ARPC2, ARRDC3, ASB13, ASB8, ATG2A, ATG7, ATP6V0A2, ATP8B1, ATXN7L3B, AVIL, AXL, BACE2, BAIAP2L1, BAIAP3, BCAS1, BCAT1, BCL2, BIK, BIN1, BMP6, BNIP1, BRDT, BRMS1L, C13orf42, C17orf100, C18orf54, C1orf141, C2CD2, C2CD2L, C3orf70, C5orf24, C6orf62, CACHD1, CAPN2, CAPS2, CASK, CCDC117, CCDC181, CCDC184, CCDC88C, CCNJL, CD44, CDA, CDADC1, CDC25C, CDCA7L, CDK10, CDR2L, CDX2, CEP192, CEP290, CFAP91, CHAMP1, CHGB, CHRD, CLDN1, CLN5, CNTN6, CNTNAP4, COL27A1, COL2A1, COL5A2, COL7A1, COX8C, CPOX, CPT1A, CRAMP1, CREB1, CREB5, CREBZF, CREG2, CRLF3, CSF1R, CTPS2, CTTN, CUBN, CXCL3, CYB561A3, CYB5R5, CYP11A1, CYP3A5, CYRIA, DACH1, DAND5, DAPK2, DBNL, DCPS, DDO, DDX17, DENND2A, DENND2B, DENND4C, DEXI, DGKH, DHH, DHRS2, DHTKD1, DIRAS3, DMD, DNAAF9, DNAH9, DOC2A, DOCK9, DOLK, DPPA3, DSE, DSEL, DST, DUSP23, DUSP26, DYRK3, EBF1, ECHDC3, EDNRB, EFHB, EGR3, EID1, ELAPOR1, ELAVL2, ELF4, ELK3, ENO2, ENOSF1, EPHX2, EPRS1, EPS8L1, ERLN, ESCO2, ESX1, ETFDH, FABP3, FADS2, FAM110C, FAM149B1, FAM168A, FAM174C, FAT1, FBN1, FBXO21, FBXO4, FBXO9, FBXW11, FBXW9, FEZF2, FFAR1, FGF14, FHDC1, FIG4, FLT1, FMNL2, FMO1, FNDC3A, FOXL2NB, FOXP1, FRMD3, FRMD8, FRZB, FSTL1, FTCD, FUOM, FZD3, GABRA5, GAD2, GALM, GALNT7, GALR1, GASK1A, GASK1B, GATA3, GATA4, GATA6, GBP5, GCNT2, GCOM1, GJA5, GLIPR1L2, GLRB, GNRHR, GOLM2, GPBP1L1, GPM6B, GPX7, GRK5, GRTP1, GRXCR1, GSDMD, GSPT2, GUCY1A2, H2AC6, H2BC12, H2BC18, H4C9, HAL, HDAC8, HDX, HEATR6, HECA, HECW2, HERC4, HK1, HLA-DOA, HMGA1, HMGN1, HMGN3, HNMT, HNRNPA1, HNRNPH1, HOXA9, HOXD3, HS3ST3B1, HSBP1L1, HSD17B1, HSD17B12, HSD17B14, HSPA4L, HSPB1, HTT, ID1, ID4, IFI44, IFIT1, IFIT5, IL11RA, IL16, ING1, ING4, INHBB, INPP4B, INTS13, INTS14, IQCN, IRF2, IRF2BP2, IRGQ, ITGA4, ITLN1, ITM2B, ITPKB, ITPR2, JAG1, JAKMIP2, KAT7, KCNK1, KCNK3, KCTD10, KCTD12, KHDC1, KIF11, KIF1A, KIF20A, KIF21A, KIF22, KIF2C, KIT, KL, KLHDC8B, KLHL42, KLRK1, KNL1, KPNA1, L3MBTL1, L3MBTL4, LAMA1, LCNL1, LDHAL6A, LDHB, LDLR, LDLRAD4, LETMD1, LHX8, LIMCH1, LIMS2, LMO7, LPAR6, LPP, LRP1B, LRRC17, LRRC38, LRRN2, LRRTM3, LTB4R, LUC7L3, MAD2L1, MAML1, MAMLD1, MAP7, MAPK6, MARCHF11, MBD5, MCF2L, MCTP2, MEX3A, MGAT4A, MGST3, MICALL1, MIGA2, MINAR1, MIS18BP1, MKRN1, MOBP, MOCS3, MON1A, MORC4, MPDZ, MSI2, MSRB3, MTARC1, MTCL2, MTFR1L, MTMR8, MTUS1, MUC12, MUC19, MYBL2, MYBPC3, MYD88, MYH9, MYLK4, MYO10, MYO15A, NACC2, NBR1, NDP, NDRG4, NEDD9, NEGR1, NEXN, NFAT5, NFE2L2, NINL, NLRC3, NLRC5, NME9, NOL10, NOSTRIN, NOX4, NPY1R, NR4A2, NRBP2, NRDE2, NRIP1, NT5DC2, NTN1, NUDT17, NUFIP2, NUP210L, OLFML1, OPTN, OR2T11, OR2T2, OR2T27, OR52D1, ORAI3, OSCP1, OSGIN2, OTUD7B, OTX2, OVGP1, OXCT1, OXT, P2RX1, P2RX4, P2RX5, P2RX7, PABIR2, PABIR3, PAG1, PAIP2B, PARD3B, PAX8, PBLD, PCDH15, PCP4, PDE8A, PDZD2, PFDN2, PFKM, PGAP4, PGGT1B, PGM1, PHACTR2, PHF10, PHF3, PIAS1, PIP4K2B, PLAAT4, PLCL2, PLCXD2, PLEKHB2, PLEKHG2, PLEKHH1, PLEKHH2, PLLP, PLSCR1, PLXDC2, PLXNA2, PMAIP1, PNRC1, PPP1CA, PPP1R12B, PPP1R15B, PPP1R17, PPP1R18, PPP1R1A, PPP1R9A, PPP2R5A, PPP4R1, PRDX6, PRH1, PRKAG2, PRKAR2B, PRKCQ, PROCR, PRR15, PRR3, PRRX1, PRTFDC1, PSD4, PSEN2, PTGER2, PTGES3L, PTGR3, PTGS2, PURA, PURG, PYCARD, R3HDM1, RAB13, RAB3B, RABGAP1L, RABL6, RAMP1, RANBP3L, RASGRF2, RASSF5, RBAK, RBM15B, RBM20, RBM3, RBM46, RBM5, RBMS1, RCN2, RDH11, REC8, RELCH, REM2, REST, RFC3, RFX4, RFX5, RGL2, RGN, RGS17, RGS9, RHOXF1, RIMS1, RIMS2, RIN2, RIPK1, RIPOR1, RNF182, RNF217, RPL23, RPS15A, RPS29, RRM2, RWDD4, RYK, S100B, SAAL1, SALL4, SAMD8, SAMD9, SAMTOR, SARAF, SAT2, SCD, SCG5, SCGN, SCN2A, SDHD, SEC14L1, SECTM1, SELENBP1, SEMA3E, SEPTIN2, SERPINA6, SERPINE2, SERPINH1, SESN1, SFPQ, SGO1, SH3D19, SH3GL2, SH3GL3, SHFL, SHPRH, SIRAL1, SLC16A1, SLC16A7, SLC22A15, SLC25A13, SLC25A24, SLC2A14, SLC38A1, SLC38A4, SLC44A1, SLC44A2, SLC5A11, SLC8A1, SLC9C2, SLF2, SLX4, SMAD5, SMARCA1, SMCR8, SMG9, SMIM14, SMO, SMS, SNAPC3, SNCA, SOCS5, SOWAHC, SOX17, SP100, SPAG17, SPATA31H1, SPG7, SPON1, SPRR2B, SRA1, SRGAP3, SRPRB, SRPX, SRSF10, SRSF4, SRSF6, ST3GAL2, STAG2, STAT6, STEEP1, STK38, STMN3, STON1, STX1A, STX3, STXBP6, SURF2, SYCP3, SYNCRIP, SYNE1, SYNGR3, SYNPO2, SYSRN, TADA1, TAF5L, TAS2R4, TAS2R5, TCEAL2, TDRD1, TDRD5, TDRD9, TDRKH, TEX14, TEX15, TFAP2C, THAP2, THSD4, THYN1, TIA1, TMC5, TMED10, TMEFF2, TMEM126B, TMEM163, TMEM179B, TMEM225, TMEM25, TMEM37, TMEM45A, TMSB4X, TNFAIP2, TNFSF4, TOE1, TOR1AIP1, TPM4, TRERF1, TRIB2, TRIM50, TRIM66, TRIT1, TROAP, TSHZ1, TSPYL6, TTC14, TTC39B, TTC8, TTLL3, TUBA1A, TUG1, TWNK, TWSG1, UBE2E2, UBL4B, UBXN11, UCP2, UGDH, UNC13C, UNC5C, UNC80, UROD, USP13, UTRN, VASH1, VCAN, VPS36, VRK1, WARS1, WASF3, WDR35, WDR7, WNT6, WSB1, XBP1, XKR6, ZBTB20, ZBTB25, ZBTB33, ZC3H12C, ZC3HAV1, ZDHHC17, ZDHHC23, ZFC3H1, ZHX3, ZMYM3, ZNF12, ZNF132, ZNF154, ZNF160, ZNF211, ZNF254, ZNF283, ZNF292, ZNF32, ZNF320, ZNF354C, ZNF404, ZNF429, ZNF436, ZNF439, ZNF442, ZNF451, ZNF493, ZNF506, ZNF521, ZNF568, ZNF572, ZNF583, ZNF605, ZNF606, ZNF621, ZNF630, ZNF66, ZNF708, ZNF75A, ZNF789, ZNF81, ZNF83, ZNF844, ZNF865, ZNF891, ZSCAN12, ZSWIM5
Column: 41467_2024_51185_MOESM6_ESM.xlsx-SU_4C-child_primordial_vs_secondary_set_1

Paper: PMC11339373 (part 9 of 11)
